Paper: PMC12961773
Gene lists read by software from the paper's tables and supplementary files (Rummagene). Names were converted to human gene symbols, whatever the organism studied; row order is not kept.

Column: 12931_2026_3565_MOESM1_ESM.xlsx-S6-Unnamed_14
Genes (656): MPZL1 CFAP43 USP47 BRIX1 NEURL1 BLTP1 TENM3 POLE4 CTXN3 FOXI2 RCOR3 PAFAH1B1 ANKRD46 CBX6 ADGRA3 DIPK2A SLC12A2 PDE4D CHST11 BANF2 NUCKS1 ACSBG2 FAM120B NR2C1 DGKB POPDC2 SRPK1 ADAD1 ASIC4 PRSS35 SLFN11 BAIAP2L1 ADAMTS20 CTNNA2 ZNF804B SMCO4 DEF6 NDST4 JAZF1 CALCB PPP6R1 TAX1BP1 NAALADL2 INA SPR C2CD2 RFX7 PDE3B PCSK5 SNX19 SMARCD3 RFPL3 CELSR1 WDR72 TTLL11 CFDP1 SPEG CYP27C1 WDR59 SLFN14 MRPL23 TNNT1 NPAS3 TMEM108 SSBP4 PLEKHA7 KCNQ3 TRABD2B GRAMD1A ZNF276 WTIP MEIS2 MX2 USP46 NPS PGR MLYCD SOX6 INSIG2 UBAC2 RIMBP2 GPR153 DCDC2 CCDC39 AGBL4 PLXDC2 CIAO3 CKAP4 TRDMT1 GALNTL6 FA2H ITGB2 SOWAHB TSNARE1 AXL LMF1 PTPRM DYNC2H1 FREM3 CLN8 BAIAP3 PDGFD TWSG1 TMEM266 BMP5 WNT7B DEMA1 METTL16 DOCK3 FER1L6 NPY GMDS KIF6 SANBR TP63 BAZ2B IGF1R WT1 SIAH3 HELQ FANCA MBNL2 ARPP21 CDH13 EPS15 FUT2 SNX18 STIM2 TEX9 ELSPBP1 ITSN1 CCDC192 LIN54 INPP5B VAPA TSPAN3 CALHM3 IZUMO3 AKR1D1 PITPNC1 EVA1A TBC1D5 UBE3A THADA GCNT1 HECTD2 RYR3 FAM107B SHROOM3 NEB ZNF395 CRMP1 ARHGAP18 EDDM3B HNF1B CHD5 CYYR1 SLC22A23 RAD21 PALLD SLC2A14 SLC35F3 TYW1 FGFBP3 RALBP1 MEAK7 SLC25A48 AEBP2 KRTAP5-4 GRWD1 DKK3 NFE2L2 RALGAPA2 PDE11A SULT4A1 QSOX1 SESTD1 FGF21 CEP63 PTPRS TMPRSS15 CDHR2 ANKRD60 DGKH CPNE3 APTX PNPLA3 MAP10 SNAP91 PRR11 CREB3L2 BSPH1 CEP350 NUAK1 GPATCH2 TNK2 FGGY PHACTR3 RAB4B LEF1 LY75-CD302 EPHB1 RCN1 CCDC93 KDM4B BBS2 CREB5 SLC33A1 SLC38A8 ANXA5 AKT2 UIMC1 SEMA4B DAB2IP TLE4 CUL5 KIRREL3 APOBEC3D C4orf50 GZMK DEPDC5 MALRD1 MSX2 SLC4A4 CENPN ABCB10 ARMC12 C1QTNF8 SHANK2 SLCO2A1 INS-IGF2 CHRM5 CYP2A13 KCNAB1 PTPRR SH3PXD2A CBLB KRT33A CNBD1 DIAPH3 CEP83 GATA3 MTAP ELP4 POGLUT1 OVOL2 FKBP5 TSPAN8 BANP ATP2C2 CCNG2 DNAH5 PDE4B PPP2R2C GPRIN1 AQP3 SLC4A2 PTPRT DYNLRB2 CHST6 HMG20A TGFBR2 RBPJ ANKRD40CL NECAB2 PTK2B PDE3A BBS9 FRMD4A KHDRBS2 RAI14 CDH2 LRRC28 RBMS1 SLC2A3 HUS1 PPARD LEMD1 TERF2IP FANCL LRRIQ1 TCP11 ZFP36L2 IQGAP1 MAGI1 C16orf95 RASIP1 ZNF648 CTNND2 BACE2 C1QTNF7 MYO1B KCNK1 PKHD1L1 CHST8 SLX4IP GYPC SYN3 PRAME OSGIN1 ABRAXAS1 VRK2 TSHZ1 NPFFR2 CLTC KCNG4 KRTAP5-10 ITGBL1 ADARB2 SPAG9 TCF12 CPQ BIN1 DNAJB6 KPNA7 HEY1 CASQ2 ZWINT BRINP1 ABCG5 NXPH1 C1orf115 HADH PXDC1 SETX SPIRE2 SLCO1B1 ALKBH8 SCD5 RHEX BRD1 C11orf58 NAB1 ARHGAP42 NDUFA8 CRB1 ITGB6 CRTC3 USP10 EFR3A SEMA5A DYNLT5 CNTNAP2 CDH19 RIPPLY2 PCGF5 L3MBTL3 COTL1 DCC CWF19L2 PRKAG2 FAT3 PARVB CXCL13 CPEB3 TSPEAR LYPLA1 CDIN1 CADPS2 NRROS AIRIM COL17A1 SLFN12L CRISPLD2 FGF14 ATG5 POLR3B AP2B1 UTP11 UHRF1 FBXO16 CNTN3 RAB40B MYL9 SCAPER MCF2L2 STMN4 ADAM18 TADA2A SPATA17 OCA2 PLXNC1 GUCY1A2 TMEM231 CHSY3 CABP5 SYBU KRT38 NSG2 MRAP2 PLXNB2 CFAP61 SLC30A8 RBL1 FILIP1L ZPLD1 JAKMIP1 NR3C1 BNC2 LPP SECTM1 STMN2 C11orf65 NEK1 PRDM9 SPATA6 PLIN3 CHSY1 ZNF280D DNAJC21 CNTN5 GNL2 PSTPIP1 TMEM117 RAP1A ANXA13 ATXN10 CACNA1I KCND3 GADD45GIP1 CSNK1G3 PCDH7 CPXM2 ZNF181 CBX7 TINCR SNU13 RMDN1 ASPM PRR5 KLHDC4 HCRTR2 CES5A MROH8 SLC9A9 MICU1 CLSTN3 CD247 MISO1 UBA2 MAFG SPATA33 HSPB3 GPI PCGF6 BCL6 ARRDC2 STN1 ADAMTS17 SYT1 PEAK1 NALCN FBXL16 TMPRSS2 NPHP3 RBM6 JAG1 ZNF628 PTPRD RAP1GAP2 DNAAF10 PLA2R1 RIPK4 KBTBD8 LHX4 CHST15 INSC GPATCH2L DOCK1 AKAP6 SLC12A3 EPHA10 CARF TBC1D19 LUZP2 IFT43 AVEN SNX31 XYLT1 SIPA1L2 TNKS2 BMPR2 TACR1 CACNA2D2 MRM1 HLX CACNA1E BRINP3 ACTA1 TAF5L C12orf75 ANO5 SUCLG2 SMIM43 VIM ADGRE1 NPHP4 NOTO STAM2 XYLB SYCE3 ITGA9 SH3RF1 DISC1 NLRP5 OSBPL3 RBMS3 NRSN1 SUPT3H PPP4R1 C17orf58 PLA2G4C ACBD6 CCT6A ZNF407 GPR63 GDAP2 CACNA1A SEC31A MICAL2 MSR1 CBR4 NCALD FIGN G3BP1 HS6ST3 SPTBN4 SOCS7 MEAF6 UNC5A TNFSF9 BCR BTAF1 C1D LRPPRC DCUN1D1 CRTC1 FUT9 INPP4B PNOC MLLT1 CDK8 TNS3 PEX5L ELMOD1 GLS ANKS1A WASF3 PTPN14 ELL CYP2A6 TMEM65 STX2 PRR5L ZC3H13 CCDC141 EXOC6B CYB5R4 ALCAM CCDC171 KLHL32 TAS2R16 MCU ZNF385D NDUFA11 PRKCB LRRK1 RP1 PLCD1 CA10 IQCN ZFYVE9 SAMD3 GAB1 GRB14 ALX1 NUCB2 LDLRAD3 TBC1D22A TPRG1 LSAMP SLC41A1 VAV1 LAMA1 SLA2 LTBP4 STAT1 PLA1A NFX1 KCNV1 SCFD2 TMEM130 CLASP1 SIMC1 GDF15 SNAP25 FGF20 IWS1 TRMU TCF20 ENY2 EGFR GDPD1 INKA2 HMBOX1 PRLR TGIF2 CCT6B GLI2 PTPRN2 SLC26A8 UPF1 NTM RPS13 SFXN5 PPP1R12C ATP1A1 ZFP1 TRPM2 ETAA1 GPLD1 DPP9 ASCL2 HDAC4 SLC5A1 SCN10A MAST1 UBXN6 PLAC8 TWIST2 CFAP77 SOX4 KIAA0319 XIRP2 SUPT16H GABRB3 CACNA1H NPTX2 GSK3B RGS8 ENTHD1 DOCK9 ASPSCR1 FAM149B1 RAD51D DLGAP2 KCNH7 DIPK1C VWA8 STX6 ESRRG CDH12 LAMA2 PLIN5 GABRG3 JPH3
